Gene lists read by software from the paper's tables and supplementary files (Rummagene). Names were converted to human gene symbols, whatever the organism studied; row order is not kept.

Genes (45): ARHGAP25, ARHGAP30, ARHGAP45, ARHGAP9, ARHGDIB, BTK, BTN2A2, CD2, CD52, CD53, CD72, CORO1A, CTLA4, CTSW, DOK3, FGD2, FGD3, GMFG, GNGT2, GPSM3, HLA-DMB, HLA-DPB1, ITGAL, JAK3, KMO, LSP1, MCOLN2, MYO1G, NCF1, NECAP2, PARVG, PDCD1, PLEK, RAC2, RASAL3, SASH3, SIPA1, SIRPG, SOWAHD, SP110, STK17A, TIPE2, TREML1, VAV1, WAS
Column: cancers-13-01302.nxml--Pancreatic_Adeno_Carcinoma
Caption: genes with the highest correlation to CD40 in each cancer type are listed in **Table 1**  The 50 genes with the highest correlation to CD40 in each cancer typeNSFL1CWASZNF691TRADDEMP3IL18BPSQRDLCXCR4LOC84856RPL11SH3BP1TRNAU1APRSPH9IRF1CD48PRR14TRIM55CCDC102AEML3C5orf56C21orf63PRKD2CYB5R3ZNRD1RGS12PSMB8RNF113AHYIRIBC1BATF2AP4M1NDUFA4L2HSPB11RHOGDEF6TMEM44PPIETMSB10CLIC1INSL3TICAM2TBX21NFKB2ALKBH2KIAA1949IRF9

Genes (42): ATF7IP2, BIN1, BTN3A1, CAPZB, CASS4, CDRT4, CLEC4M, COTL1, CSF1, CYB5R4, EID3, GBGT1, GNAI2, GNLY, GPR55, GPR84, GRAP2, IDO2, IL4, IZUMO4, JAK1, KCNN3, KLHL33, LILRB5, MAN1A1, MMP25, MOB1A, POU2AF3, RAB8A, RAB8B, SMIM43, SNX29, SPAG4, STX4, SYNE1, TC2N, THEMIS2, TMEM37, UGT2B15, VAMP5, VAMP8, XBP1
Column: cancers-13-01302.nxml--Melanoma

Genes (44): ALKBH2, AP4M1, BATF2, CCDC102A, CD48, CLIC1, COXFA4L2, CXCR4, CYB5R3, DEF6, EML3, EMP3, EVA1C, HYI, IFT25, IL18BP, INSL3, IRF1, IRF9, NFKB2, NSFL1C, POLR1H, PPIE, PPP1R18, PRKD2, PRR14, PSMB8, RGS12, RHOG, RIBC1, RNF113A, RPL11, RSPH9, SH3BP1, SQOR, TBX21, TICAM2, TMEM44, TMSB10, TRADD, TRIM55, TRNAU1AP, WAS, ZNF691
Column: cancers-13-01302.nxml--Clear_Cell

Paper: PMC8000216
